Source: Rummagene, which extracts columns of genes from supplementary tables. Genes are given as human symbols even where the study used another organism, and not in the table's order.

Genes (9): ATP5PF F11 F12 F2 F3 F5 F7 F8 F9
Column: polymers-14-03464.nxml--Sample; polymers-14-03464.nxml--Formulation_Code
Caption: Different stabilizers impacted the particle size of LX, as shown in **Table 2**  Physicochemical evaluation of the prepared LX NCsF1F2F3F4F5F6F7F8F9F10F11F12

Paper: PMC9460905
